Paper: PMC12526097
Source: Rummagene, which extracts columns of genes from supplementary tables. Genes are given as human symbols even where the study used another organism, and not in the table's order.

Column: nutrients-17-03068.nxml-Table_5-Biomarkers
Genes (7): LRRK2, MAPT, APOE, MTHFR, SOD1, PSEN1, SNCA
